Paper: PMC4058572
Gene lists read by software from the paper's tables and supplementary files (Rummagene). Names were converted to human gene symbols, whatever the organism studied; row order is not kept.

Column: v1.xml-Table_2-Gene
Genes (10): ATM DCLRE1A DCLRE1B ERCC6 ERCC8 MDC1 NHEJ1 POLN PRKDC XPC
